Paper: PMC10059809
Source: Rummagene, which extracts columns of genes from supplementary tables. Genes are given as human symbols even where the study used another organism, and not in the table's order.

Column: metabolites-13-00403.nxml--Nearby_Gene
Caption: because of the limitations of the MR method, and seventeen SNPs were finally included (**Table 2**)  Characteristics of branched-chain amino acid-associated genetic variantsPPM1KTRMT61AMRPL33CBLN1C2orf16
Genes (5): TRMT61A MRPL33 SPATA31H1 PPM1K CBLN1
